Paper: PMC12076276
Source: Rummagene, which extracts columns of genes from supplementary tables. Genes are given as human symbols even where the study used another organism, and not in the table's order.

Column: JNC-169-0.nxml-TABLE_1-Gene_symbol
Genes (58): HNRNPDL, HNRNPD, MCM7, EPRS1, SLC25A3, TCP1, RPL6, EEF1D, PSME3, RPSA, YLPM1, EFTUD2, GPHN, RARS1, TARDBP, RAB21, CAPZA1, PTCD3, ALDH1B1, EIF4A1, PCNA, TP53, PABPC1, COPG1, RPL12, MAP1B, TMX1, MCM6, RUVBL1, DYNC1I2, RPS17, ALDH16A1, SQSTM1, EIF4G1, FUS, NSUN2, RPL32, PSMC2, TRAP1, TRIM28, PSMC6, HNRNPU, HNRNPF, TRMT2A, ACLY, GRSF1, NDUFA10, PFKP, SF3B1, ARHGEF2, LRRC47, RPL4, PSMC3, VARS1, HNRNPM, RANBP1, RPS16, ATP5ME

Column: JNC-169-0-s002.xlsx-S4-Gene_Symbol
Genes (625): PRDX3, ERP44, H2BC21, HNRNPA0, NPHS1, RPL29, RPL27, MRM3, SRPRA, HNRNPK, MCM4, IMMT, CC2D1A, CDK1, MAP2K2, NUDT21, MAP1B, EIF4B, FAM241A, UBE2M, PTBP3, SMAD3, PRPF6, RPSA, PGM3, RPS16, ATP1A1, FKBP3, ISY1, COPE, DNAJA2, RPS11, POLR2L, RPL28, OGFR, FTSJ3, MDN1, COPB2, NUMA1, PANK4, PHGDH, EIF3B, STOML2, PCNA, RPL26, DPM3, RPS12, RBM28, RUVBL2, ARID1A, SLX9, RPS26, RPS28, CCDC86, GPATCH1, PRRC2C, TLN2, UBA52, PRDX2, CSRP2, HSD17B10, TES, XRN2, MRPS16, RPS8, MXRA7, GMPPA, FASTKD5, HNRNPL, RARS1, ZC3H11A, SMC1A, RPL31, ERC1, TARDBP, FAF2, PYGL, MCM6, CNOT1, DHX36, MRPL50, LARP4B, ARL8A, FARSA, EIF4A1, CDC5L, ZFR, RALYL, RPS21, CTSB, PPP2R1A, C17orf75, XAB2, MRE11, PRKDC, SNRNP70, DHX9, HLA-A, H2AC20, EPRS1, YLPM1, CCNB1, RPL13, SF3B2, ATXN2L, SNRPD1, RBBP6, LARP7, SLC39A14, RTCB, FIP1L1, PFKP, DPYSL2, ZNF574, PSMD1, RPN1, RPS19, TUBA1B, RPL27A, HNRNPF, PES1, MATR3, TXNDC5, TIMM50, ATP5F1C, PDHB, CLPX, KCTD3, PRDX4, YWHAB, MSI1, RPS4X, CAPN2, SCO2, DARS1, SHKBP1, HNRNPA2B1, NOP2, TCP1, ATP5PO, HSPA12A, ARHGEF2, LSM11, COPG1, RRS1, ZC3HAV1, NUCLEOLIN, SRSF9, HSPA1A, SBF1, TUBB, ALDOA, RRP9, SURF6, BCR, RRP12, RBX1, MOV10, CANX, EEF1A2, GSPT1, SMARCC2, TRIP12, YBX3, MYO1C, TRMT2A, RPS20, ZCCHC8, PURB, SIAH1, STAU1, SRRM2, NASP, VARS1, RPL22, GPKOW, CHERP, WDR33, DDX46, IDH2, RBMXL1, RRP1, PPIB, ATP2B2, SART3, HSPD1, SIRT5, THRAP3, NAP1L1, RPL7A, KHSRP, XPNPEP3, VIM, ESYT1, SFPQ, BAG2, DDX1, H1-3, RANBP1, LIN28B, POLD3, DDX3X, KIFC1, SUB1, SERPINH1, SRSF3, DDX39A, ARGLU1, FAM120B, ALDH7A1, RPS18, MAVS, SUCLG1, FUS, BCAS2, HMGN1, PARP1, EPB41L3, CCT5, CAPZA1, OCLN, LMNB1, FKBP5, KIF2C, DHX30, NEK11, HEATR3, CREBBP, PM20D2, DUT, BCLAF1, AURKB, RPLP1, RBM34, MAP4, ATP5ME, SQSTM1, WTAP, RPS17, APP, SCAMP3, EEF2, ALYREF, CKB, NDUFA5, KHDRBS1, SLIRP, H1-10, ACLY, MED22, LDHB, DDX17, MRPL53, SON, MYL6, RAB10, SLC25A5, RIOX1, SNRPD2, RPS3A, EBNA1BP2, CDC37, PRPF19, RPL19, RPL23, BMS1, RPL6, MAP3K21, CHTOP, SDHA, MYEF2, NOP58, MARCKS, RPL23A, ZYX, CDS2, CAD, NCLN, LSM12, PPAN, RPL18, AP3S1, SYNCRIP, EBF2, PGK1, DNAJB11, DDX21, RPS14, CCT8, COPA, PALLD, SCO1, NDUFS1, MEPCE, RPL24, PCBP1, RPL30, FAM32A, FUBP3, TJP1, DSP, LMNB2, SRPRB, TIPRL, ANLN, PSMC3, STOM, CARMIL1, RPLP0, CCDC124, FKBP4, CCDC8, DAP3, MRPS26, RAE1, ACTBL2, HSPA9, PCMT1, RBM27, CLTB, HNRNPH3, RSL1D1, RAVER1, RPS3, ATP2A2, PGRMC1, PABPC4, HNRNPH1, RPS7, GNA12, NSUN2, SNRPE, SF3A1, SNW1, SNRPB2, TRA2B, NKRF, EEF1B2, SSB, RAN, SNUPN, CDK2AP2, CDC42BPA, FLVCR1, TBCB, KRT8, TMPO, SRSF8, ELAVL1, PRKCB, TCEA2, PRPF3, HNRNPD, NUFIP2, SNRNP200, MRPL11, SDHB, CTPS1, QARS1, RPL3, NHERF2, CLTA, PSMD3, EEF1A1, LRRFIP1, ATXN2, KPNB1, SKA3, FLOT2, ATAD3A, TEX264, SLC16A1, FBN2, EIF4G3, PRPF8, SNX27, LAS1L, EIF2S2, MRPS35, RBMX2, CSE1L, IARS2, ADD3, EIF3A, MCM7, RPL18A, TRAFD1, GPATCH4, RPL32, SLC7A5, FLNA, IGF2BP2, NOP53, RPL10A, RCN2, ACTB, TRIM28, EIF3G, ACTR1A, LONP1, RIF1, PDHA1, NONO, ACAT1, TUBA1C, SF1, HNRNPM, CCAR2, EIF2S1, EDC4, DDX27, RBM14, EEF1D, DYNC1H1, TMX1, CDC50A, TBC1D10B, GRSF1, ALDH16A1, RCC2, GPHN, RPL36, FRG1, NPM1, HSP90AB1, HSP90B1, DDX5, IRS4, PPA1, MTHFD1L, SLC25A1, MAP7D1, RPL4, PSMC6, LUC7L2, CEP170, ATP5F1B, RPL11, MICAL1, EEF1G, PTBP1, G3BP1, RPL34, HSP90AA1, ZNF598, INTS7, FAM120A, PNKD, MRPS14, RPS2, TUBB4B, RAB21, KRI1, UBA2, PHB2, ADO, TP53, SLC25A10, CASP3, ITPA, LRRC41, RPS6, CCT3, CPSF7, RANGAP1, SRRT, RPLP2, MAP7, MSH3, GLS, HSPA5, OAT, RPS9, CHD4, RALY, ACIN1, RPL21, ATP6V1B2, HNRNPDL, MARS1, THOC2, EZR, SLC25A6, DICER1, RPS25, PRDX1, PPP1R10, FXR2, PNO1, MRPS5, DDX23, SPATS2L, RPS5, CD2BP2, AK6, ZNF326, MCM3, UTRN, RPL37A, ALDH18A1, YWHAQ, NOMO2, SRSF6, GPATCH8, HNRNPU, ZRANB2, DYNC1I2, SRFBP1, FKBP8, FASN, POLDIP3, PHB1, ALB, RPL36AL, HLA-C, CRKL, GATAD2A, AIFM1, PRDX6, PKM, NDUFA10, DNAJC7, GMPS, ADAR, SNRPA1, DDX24, LUC7L3, LANCL1, MCMBP, TCOF1, MIF, PSMD9, AFDN, EXOSC10, PHF5A, LIMD1, EIF4G1, CWC15, PDCD2L, FHL3, ILF3, GTPBP4, CSTF2, TRAP1, RPL14, RAB1A, RPL8, ZC3H15, ZC3H4, RPS27L, BABAM1, MCM5, HNRNPC, ELOVL1, TMX3, RBM4B, NOLC1, RPL7, IGF2BP1, AHSA1, TRMT1, CD320, SF3B5, SAE1, DNM1L, ARF5, PUM2, RPL35A, ADRM1, SLC39A7, SLC1A5, PRMT5, DDX54, SRRM1, HNRNPUL2, NUP93, DDX56, LARP1, HUWE1, GRAMD1A, CFL1, MTDH, DDX20, SAFB, CSNK1E, HMGN2, MDH2, IGF2BP3, NUDC, MAP3K7, MACF1, WBP11, EIF3M, SNU13, MFAP1, MARCKSL1, AQR, CBS, COIL, ACP1, SLC25A3, RACGAP1, FMR1, ABHD12, DDX28, EMD, RUVBL1, CCDC59, ILF2, ARL6IP4, IMPDH2, PSMC2, HNRNPUL1, HP1BP3, EFTUD2, YBX1, LRRC47, PTCD3, SERBP1, RPS27A, YTHDF2, AKAP1, HNRNPAB, WDR43, POLR2E

Column: JNC-169-0-s002.xlsx-S14-Nuclear
Genes (13): RANBP1, YLPM1, HNRNPDL, ACLY, COPG1, RPSA, PSMC6, PTCD3, PFKP, TCP1, EIF4A1, DYNC1I2, TRMT2A

Column: JNC-169-0-s002.xlsx-S14-Cytoplasm
Genes (15): EPRS1, NSUN2, RPS16, PSMC2, RANBP1, FUS, VARS1, RARS1, TCP1, HNRNPU, RPL6, PCNA, ACLY, HNRNPF, PABPC1

Column: JNC-169-0-s002.xlsx-S14-Nuclear_1
Genes (16): PABPC1, PSMC2, RPS17, NDUFA10, RPL4, GRSF1, GPHN, PCNA, TMX1, RUVBL1, RPL6, ATP5ME, HNRNPF, CAPZA1, RPS16, HNRNPU

Column: JNC-169-0-s002.xlsx-S14-Cytoplasm_1
Genes (12): EIF4A1, NSUN2, PFKP, ACLY, HNRNPF, HNRNPD, COPG1, TRIM28, GPHN, RUVBL1, HNRNPM, PSMC6
